Paper: PMC8376796
Source: Rummagene, which extracts columns of genes from supplementary tables. Genes are given as human symbols even where the study used another organism, and not in the table's order.

Column: CPT-110-637-s001.xlsx-Sheet1-Table_S4_Important_pharmacogenes
Caption: Clinical Pharmacogenetic Implementation Consortium (CPIC; https://cpicpgx.org/) into a final list of 210 genes (Table **S4**)  Table S4  Click here for additional data file
Genes (167): DHCR7, CCDC6, STX11, IGH, MET, ITPA, CYP3A4, FIP1L1, SULT1A1, CYP3A5, PGR, UNC13D, BCHE, PPOX, DMD, NAT2, CYP2C9, ABCG2, STXBP2, POLG, GALNS, CYP2B6, PROS1, ESR1, TPMT, PPP2R2A, OTC, TNFRSF8, G6PD, ASS1, POMC, CPS1, GSTT1, SMN1, PRF1, KIF5B, P2RY12, SLC28A3, PDGFRA, NECTIN4, CD274, LEPR, PCSK1, LEP, CYB5R2, PDGFRB, CYP4F2, VKORC1, LMNA, NRAS, MYCN, CD33, ADH1B, XIAP, KCNJ11, ESR2, BRAF, UGT1A1, MYD88, AMACR, FGFR2, NR1I2, ALOX5, HLA-DQA1, AHR, CFTR, HLA-DRB1, EGFR, ZMPSTE24, ABCB1, RET, GLA, CYP2J2, CACNA1S, HMGCR, PIK3CA, ADRB2, F2, PTGIS, MS4A1, TTR, CYP27A1, CYP2D6, CYP2A13, PROC, CYP2C8, IFNL3, CYP2C19, VDR, CPT2, CYB5R1, CYB5R3, NAGS, DPYD, SCN1A, CASR, IDH1, FCGR3A, COMT, TP53, AGXT, FCGR2B, SERPINC1, PML, NQO1, KCNH2, ALK, AQP4, SLC19A1, CPOX, ASL, HADHA, HADHB, F5, HLA-A, ADRB1, ERBB2, SLC6A4, SLCO1B1, SMN2, HPRT1, HSD3B2, CYP7A1, DRD2, BCR, CYP2A6, CYB5R4, HBB, MTHFR, NUDT15, GSTP1, RYR1, ROS1, KRAS, IDH2, ALDH1A1, ALDH5A1, NLRP3, SLC22A1, BRCA1, GRK5, ACE, NPM1, ADH1A, SH2D1A, ABL2, FLT3, IFNL4, P2RY1, HMBS, ABL1, CHRNA1, RAB27A, ACADVL, GBA1, KIT, PTGS2, CYP2E1, TPP1, GAA, CYP1A2, FCGR2A, IL12A, AKR1D1, SCN5A, ADH1C, TYMS
